Gene lists read by software from the paper's tables and supplementary files (Rummagene). Names were converted to human gene symbols, whatever the organism studied; row order is not kept.

Genes (5): ADK, CFD, KLB, SERPINB3, UNK
Column: main.nxml--Class; mmc2.xlsx-Official_Results-Class
Caption: **Table 2**  Results from the official test set of the ISIC 2019 Challenge for each class. We consider the AUC, the AUC for a sensitivity larger than 80% (AUC-S), the sensitivity and specificity. Note that the sensitivity given here is differently calculated than S. Values are given in percentMELNVBCCAKBKLDFVASCSCCUNK

Paper: PMC7150512
